Paper: PMC11318618
Source: Rummagene, which extracts columns of genes from supplementary tables. Genes are given as human symbols even where the study used another organism, and not in the table's order.

Column: toae126.nxml-Table_1-Code
Genes (8): BAG6, C6orf47, CLIC1, GPANK1, MSH5, PPT2, PRB3, WHR1
